Source: Rummagene, which extracts columns of genes from supplementary tables. Genes are given as human symbols even where the study used another organism, and not in the table's order.

Genes (6): C2, C3, C4A, C5, C6, C7
Column: v1.xml-Table_4-Unnamed_0

Paper: PMC4495734
